Paper: PMC10326481
Source: Rummagene, which extracts columns of genes from supplementary tables. Genes are given as human symbols even where the study used another organism, and not in the table's order.

Column: noac278_suppl_supplementary_table_s2.xlsx-Sheet1-MMR_GERMLINE
Caption: ATRX alterations were present in 50% of ALT+ pHGGs (N = 16/32, Figure 3A, **Supplementary Table 2**)  Click here for additional data file
Genes (5): MSH3, PMS2, MSH2, MLH3, MSH6

Column: noac278_suppl_supplementary_table_s3.xlsx-MMR_Gene_List-MMR_Gene_List
Caption: Germline variants in genes included in the KEGG MMR gene set, plus POLE (**Supplementary Table S3**)  Click here for additional data file
Genes (23): RFC1, MLH1, POLD4, POLD1, RFC3, MLH3, SSBP1, PCNA, RPA1, MSH3, POLD3, POLD2, LIG1, RFC5, MSH6, RPA4, RFC2, RPA2, MSH2, RFC4, EXO1, PMS2, RPA3
